Gene lists read by software from the paper's tables and supplementary files (Rummagene). Names were converted to human gene symbols, whatever the organism studied; row order is not kept.

Genes (5): CCR7 CD14 CD27 PDCD1 TIGIT
Column: cancers-14-02214.nxml--Unnamed_5
Caption: according to the manufacturer’s protocol (Beckman Coulter, Brea, CA, USA). For detailed information see **Table 1**  Anti-human and anti-mouse antibodies for flow cytometryPeCy7CD14CCR7TCR Vδ1CD27CD279TIGIT

Paper: PMC9103756
